Paper: PMC7542140
Gene lists read by software from the paper's tables and supplementary files (Rummagene). Names were converted to human gene symbols, whatever the organism studied; row order is not kept.

Column: 12916_2020_1736_MOESM1_ESM.xlsx-table_S2-Unnamed_28
Caption: epigenetic marks: the post-translational modifications (PTM) of histone H3, mono- and trimethyl lysine 4 (H3K4me**1**)  Additional file 1: Table S1. Metadata of analysed ENCODE files. Table S2. Results from the Epigenome Wide Association Study (EWAS): 1,800 CpGs differentially methylated between the three groups of women (non-smokers, current smokers or former smokers) (p-value corrected for False Discovery Rate (FDR) <0.05). Table S3. Results from the regional analysis using comb-p : 203 Differentially Methylated Regions including 1023 CpGs. Table S4. Comparison of the number of CpGs found significantly associated with smoking between the present EDEN study and previous studies conducted on placenta and cord blood
Genes (613): HAL, ABCA1, MICAL2, FBXL18, LRIG1, BICDL1, CIT, DYNC1LI2, MESP1, UCHL1, POLR3E, CCR4, CFAP299, SPATA21, NUCB2, CNN3, GZF1, PISD, SMYD4, PRKCH, ST3GAL6, LMO4, SLC25A17, TMEM184C, BICRA, ERCC4, RHBDF1, ZNF574, MBD6, TFAP2B, RILP, SLC41A1, ZNF366, NEURL1, ILF2, DCSTAMP, CYP26C1, LETM1, SUFU, ISG20, CCDC9B, MAP2K6, STAC2, FRMD4A, NATD1, PRICKLE2, ABRA, TRIM31, WNT7B, GUCA2B, PKD2, ALKBH8, SBF2, LAG3, TEAD3, SLC29A3, CCNI, CCDC33, SERTAD2, NOTCH4, ASAP1, VAX2, FADS2, MBD3, AFF1, STK40, LRRK1, FAM163A, RRAGA, TMEM184A, MAK16, CATIP, PRDM11, TASP1, PAX1, IL17F, FOXP1, CHP2, SGK3, SLC37A1, ASB18, ELFN1, ANKFN1, TOP6BL, SSH2, TSHR, TMEM174, DGKI, HECTD3, KRTAP4-5, COA8, B4GALT3, PRAG1, PLA2G12A, CRAMP1, MT1X, SPEF2, EPHA1, C20orf96, C20orf141, LEKR1, TNRC18, TNFAIP1, MAP1S, PTK6, SGMS1, ITGA9, GULP1, NCCRP1, NOS2, LRP5, SETD2, NME9, SCFD2, GRAMD2A, GRID1, ODAD4, CHST6, TLN1, CERS4, ZNF426, CYTIP, GALNT2, PRKCZ, SPINDOC, ARL3, PTPN9, GXYLT2, CSF1R, AHRR, DHCR24, CHSY1, CRYAA, SLC16A12, PPM1H, SLC11A1, ARMC9, M1AP, CREB3L2, ZNF423, ADPRH, SH3BP5L, SIN3B, PFN1, PROCR, POLD1, DNAI2, TUT1, AVIL, ADAM12, GAL3ST4, NEU1, CHST3, KIF21B, CSNK1G1, DOCK1, RCBTB2, SH3RF3, ENHO, VARS1, KCNV1, MARCHF3, PLEKHO2, PLEKHH2, GRK5, MACF1, TSC22D4, BCL3, MTDH, ASPSCR1, JAK3, VPS37B, CORIN, EPHB4, TSHZ1, LOX, EHD3, CPSF1, AGRN, SNRPA, FAM110D, TTC27, GNA11, RHOU, WRAP73, FMN2, GUCA2A, SULT2B1, CLIC5, ZNF704, RIPK2, VXN, EHF, TM4SF1, QRICH2, HOXA10, FER1L5, RAB8B, DESI2, KLHL29, GPIHBP1, LRP1, SHANK2, EXOC3, UCP2, FTO, PKP3, GRK3, FGF2, MAP3K5, PADI4, STYXL1, RAI1, SPTBN2, LHFPL2, B3GALNT2, ADCY3, EPHA2, FBLN5, TEAD1, DENND6B, ADARB2, CCNP, HOXB1, ITPRIP, UHRF2, MOB3B, E2F1, GALR3, BCAT1, GLIS1, FAM171B, PPM1L, BRD4, GSTA3, LRRC31, AANAT, ZNF827, GCM2, CASR, LIPC, PODN, CASTOR1, SLC43A2, SUCLG2, TLL2, PARVA, OAZ2, CPNE2, SCAF1, TET3, QTGAL, LNX2, F2, BCAR3, SFXN3, SYNGAP1, FGD6, ERP27, SMYD1, CAPN2, GIPC2, ERICH1, PRPF6, CNFN, FMNL2, KRT8, CAPZA1, HEPHL1, ARHGEF12, CFAP45, GLI3, PLCD4, PSG6, SLC38A11, TRIT1, BATF, ACO1, PRRC1, PCYT2, UTRN, FBN2, OSBPL10, ABCC3, LYPD6, TRIO, ZC3H12A, WDFY3, TMCO4, CLMN, PLEKHG1, N4BP3, IRX5, NHSL1, GMDS, SESTD1, ZNF282, ZNF710, ACTL9, TDRP, DLG5, FAM161A, SPTY2D1, SPSB1, POR, FLII, PSMD8, TMEM232, EPAS1, GJB4, LMTK2, MCCC2, TCF25, FBLIM1, USP28, SGK2, SATB2, ERC2, CCN5, CMTM8, CPA2, MTHFD1L, IL18, DENND2A, TNS1, RAPGEF5, PPP1R36, LRP3, IGF2BP3, MLXIP, CALR, ADAM19, SYCP2L, DENND1C, PDGFRB, IGFBP2, TRIM11, RXRB, SF3B3, MTURN, ZZZ3, SEMA6A, ZSWIM6, FOXK1, RASA3, MREG, SNRPE, ARVCF, CDH23, C9, TICRR, CA5A, SLX9, STAG1, FER, FSTL1, AJUBA, ASB2, KDM2B, BRAT1, ANKRD44, PSME3IP1, RAMP1, GNAI2, SMNDC1, IFI44L, TMEM141, IGF1R, KLHDC4, YTHDF1, ORMDL3, FANCC, TBCD, CMYA5, KCNH4, THG1L, ZAP70, EVA1A, ADGRF5, ADIRF, PTPRG, TAS1R3, CYP2W1, DUSP14, RUFY4, SKI, ANKMY2, MAML3, TIAM1, DAPP1, SDCCAG8, RYBP, CDC5L, TMEM266, CCDC97, CYP1A2, KCNK9, ZDHHC18, KIFC1, ARPC1A, PHGDH, NIBAN1, SYTL3, C22orf15, RNF167, HEBP2, C5orf46, ALMS1, C10orf90, PRKCA, SAP30BP, WBP1L, ZDHHC2, HTRA4, PCIF1, BRDT, RNF122, WNT1, B3GNT2, SIDT2, APOBEC3C, ADCY7, C5orf15, MAML2, TRAF2, SH3BP1, GNA12, ZNF354B, RARG, KDM5B, NCAPD3, SLC24A3, TNS3, TMEM52, LRRC58, CX3CL1, DACT2, UNC5CL, ELMO3, PMM2, TMEM125, PSD3, HTRA3, AACS, GALM, UBAP2, MYO10, MAP2K3, CORO6, SPOPL, DYNLT5, STK10, TMEM229B, CDK2AP2, PHF19, DNAH6, PHC3, BARX2, LZTS2, AMOTL1, MEF2D, C17orf75, ABHD16A, ARPC1B, NTN1, TSSK4, EXOC3L4, COL1A1, SLC22A11, AHR, SH3GLB2, ATXN7L1, LSM14B, SRF, TCIRG1, DENND3, PER2, SYNE3, GTF2E2, GAREM2, WWC2, CNOT2, PHB1, WFIKKN2, ADGRF3, ELMO1, LEAP2, FAM222A, PLEC, NR2E1, C8orf33, DNAJC5B, AKR1B1, WDR19, THSD4, SLC25A4, DLL1, TFAP2E, PPFIBP2, MB21D2, LRCH4, CRADD, MARK4, BMAL2, CTSS, SH2B2, ST6GALNAC5, NHERF1, CASQ2, RBM20, GJD2, COBL, NLK, CD4, FBXO36, NCK1, DCAF5, TGOLN2, SYT12, KNCN, HOXC4, PLEKHF1, PTDSS2, GNG12, TACC1, POPDC2, NELFB, CYP1A1, WSCD1, SYDE1, ASCC1, RIPOR2, NXPH4, STIP1, SMUG1, XPO6, LYRM9, ATR, SRGAP1, EPOR, TM4SF19, PGAP3, EHBP1L1, TINAGL1, ZBTB46, TLCD5, ARHGAP23, PARD3, CREB5, PCNT, YPEL2, MYO7B, GAK, FARP1, LMO2, MYH9, NDST1, R3HDM4, RCSD1, HDAC4, DNAJB13, PEX7, MYO1D, WFDC1, SLC45A4, EXT1, ECHDC2, TBC1D8, SLC27A3, GNB1L, COL5A3, GLUD1, MLLT11, ANXA9, RAB11FIP5, PNKP, NOTCH1, ELL, SFRP5, GINM1, SDHAF4, RAB4B, NEDD9, INSL6, RORA, UST, C2orf68, CROCC, RALBP1, PSMD6, SHANK3, PRKCE, HSPG2, SLC33A2, TTC5, SLC10A2, STAT5A, TNFRSF17, LOXL3, ZBTB12, TBC1D1, RFX1, TTC7B, NOTCH2, TMEM244, HMOX1, LY9, TNFRSF1B, PLCD1, WASHC5, PGLYRP2, MIA, SETD7

Column: 12916_2020_1736_MOESM1_ESM.xlsx-table_S3-Unnamed_8
Genes (82): ZNF709, GRK5, FBLIM1, ERICH1, TINAGL1, STK40, TNRC18, PRDM11, DAPP1, QRICH2, SYNJ2, PARD3, ZSCAN16, RPS15, APOBEC3C, ACRBP, MLXIP, TMEM184A, BARX2, TBC1D8, CD81, OPCML, CORO6, CREB5, RNF186, DUSP14, CYP26C1, TBC1D1, MCCC1, FANCC, CA5A, ESRP2, SLX9, FSTL1, TMEM125, HDAC4, SYNE3, TMEM244, SMYD4, HEPHL1, AJUBA, TGM1, BCO1, TNFRSF1B, TLCD5, C20orf141, SIDT2, CX3CL1, OR2H1, PARP15, SYTL3, GIPC2, FDFT1, PUM2, LIPC, SPSB1, KCNAB3, MT1E, HSPG2, PARVA, PDXK, ODAD4, FAM216B, FGF2, TFAP2B, MAN1A1, EPHB4, JAK3, WFIKKN2, CYP1A1, MEIS1, POLR3E, CRYAA, SULT2B1, FAM222A, LRP5, STAT5A, ANGPT1, TRIO, SKI, MEF2D, HOXC4

Column: 12916_2020_1736_MOESM3_ESM.xlsx-table2_5_for_paper-Additional_file_3_Imprinted_genes_whose_ICR_and_or_promoters_are_affected_by_tobacco-induced_altered_DNA_methylation_profiles
Caption: An analysis of the expression patterns of these genes in normal tissues (Additional file **3**)  Additional file 3: Table S5. Imprinted genes whose ICR [50, 51, 86] and/or promoters are affected by tobacco-induced altered DNA methylation profiles
Genes (11): MCCC1, SGCE, SLC67A1, KCNQ1, PEG10, LRP1, HOXC4, FASTK, NNAT, BLCAP, SEMA3B
